Paper: PMC10761526
Source: Rummagene, which extracts columns of genes from supplementary tables. Genes are given as human symbols even where the study used another organism, and not in the table's order.

Column: 10875_2023_Article_1640.nxml--Gene
Caption: Mutations in either RAG1 or RAG**2**  Mutation detailsADAIL2RGIL7RJAK3LIG4NHEJRAG1RAG2RMRP
Genes (7): ADA, IL2RG, IL7R, JAK3, LIG4, RAG1, RAG2
